Source: Rummagene, which extracts columns of genes from supplementary tables. Genes are given as human symbols even where the study used another organism, and not in the table's order.

Genes (43): ANKRD11, ARID1B, ATRX, CASK, CDKL5, CTNNB1, CUL4B, DLG3, DYRK1A, EP300, FOXG1, FOXP1, GATAD2B, GRIA3, GRIN1, GRIN2A, GRIN2B, IL1RAPL1, IQSEC2, KDM5C, MECP2, MED13L, NAA10, PQBP1, PTCHD1, RAI1, SATB2, SCN2A, SCN8A, SETBP1, SHANK3, SLC16A2, SLC2A1, SLC6A8, SLC9A6, SMARCA2, SMC1A, STXBP1, SYNGAP1, TBR1, TCF4, UPF3B, WDR45
Column: 13073_2025_1527_MOESM1_ESM.docx-0-Gene

Genes (17): CACNA1A, CNKSR2, CNOT3, DDX3X, GRIN1, IL1RAPL1, IQSEC2, KANSL1, KDM5C, KMT2A, MMACHC, NACC1, NSUN2, PHIP, SCN2A, SMARCA2, SPTBN1
Column: 13073_2025_1527_MOESM3_ESM.docx-2-WGS-solo_positive_WGS-trio_negative_3

Genes (40): APOO, ASXL3, ATP8A2, BCL11A, CHD4, CHD8, COL1A2, DDX3X, EP300, FBXO11, FRMPD4, GRIA3, GRIN1, GRIN2A, HNRNPU, HUWE1, IL1RAPL1, IPO8, IQSEC2, KCNB1, KDM4B, KDM5C, KIF4A, KMT2A, MECP2, NAA15, PHIP, POLR2A, POLR3A, POU3F3, PTEN, RERE, RPS6KA3, SPOP, SPTBN1, STXBP1, TRIO, TUBA1A, WAC, YY1
Column: 13073_2025_1527_MOESM3_ESM.docx-4-Gene_Location

Genes (30): ANKRD11, ARID1B, ATRX, CASK, CTNNB1, CUL4B, DLG3, DYRK1A, EP300, FOXP1, GATAD2B, GRIA3, GRIN1, GRIN2A, GRIN2B, IL1RAPL1, IQSEC2, KDM5C, KMT2A, MECP2, MED13L, NAA10, PQBP1, PTCHD1, SATB2, SCN2A, SCN8A, SETBP1, SHANK3, SLC16A2
Column: 13073_2025_1527_MOESM5_ESM.pdf-50-Unnamed_0

Genes (13): CDKL5, FOXG1, RAI1, SLC6A8, SLC9A6, SMARCA2, SMC1A, STXBP1, SYNGAP1, TBR1, TCF4, UPF3B, WDR45
Column: 13073_2025_1527_MOESM5_ESM.pdf-51-Unnamed_1

Genes (21): ACTA2, ACTC1, DSC2, DSG2, DSP, KCNH2, KCNQ1, LMNA, MYBPC3, MYH11, MYH7, MYL2, MYL3, PKP2, PRKAG2, RYR2, SCN5A, TMEM43, TNNI3, TNNT2, TPM1
Column: 13073_2025_1527_MOESM5_ESM.pdf-67-Unnamed_0

Genes (18): APC, MEN1, MSH6, MUTYH, NF2, PMS2, PTEN, RB1, RET, SDHAF2, SDHB, SDHC, SDHD, STK11, TSC1, TSC2, VHL, WT1
Column: 13073_2025_1527_MOESM5_ESM.pdf-67-Liste_des_genes_de_l_ACMG

Paper: PMC12495801
